Source: Rummagene, which extracts columns of genes from supplementary tables. Genes are given as human symbols even where the study used another organism, and not in the table's order.

Genes (6): IL10, IL17A, IL4, CXCL12, CTLA4, IL27
Column: APJCP-22-1781.nxml--The_selected_genes_using_pearson_correlation_coefficient_subset_2
Caption: Four selected subsets of genes are represented in **Table 3**  The Selected Subsets of 20 Genes Using Two Feature Selection Methods and the Result of Genes’ Clustering by DBscan MethodCluster 2IL-4IL-6IL-10IL-12IL-17IL-23IL-27FoxP3CTLA-4IFN-γ

Genes (6): CTLA4, IL4, IL17A, IL10, IL6, IL27
Column: APJCP-22-1781.nxml--Unnamed_4

Paper: PMC8418829
